Gene lists read by software from the paper's tables and supplementary files (Rummagene). Names were converted to human gene symbols, whatever the organism studied; row order is not kept.

Genes (284): A2M, ABCB1, ABCC8, ACAD11, ACADL, ACADS, ACER2, ACOX2, ACSL5, ACSS2, ACTN4, ADAM33, ADAMTS4, ADAT2, ALAS1, ALDH1L1, ALDH3A2, ALDH5A1, AMBP, AMIGO2, ANGPTL2, ANKEF1, APOE, APP, ARG2, ARHGEF40, ATF4, ATG4A, AVEN, B4GALT5, BCAT2, BGN, BMP1, BPHL, C1R, C1orf141, C4A, C4BPA, C6orf163, CA4, CALU, CAPZA3, CAT, CBLC, CCDC146, CCDC186, CCDC196, CCDC91, CD151, CD82, CD99L2, CDC42EP1, CDIPT, CDS2, CEBPZ, CFD, CHST8, CITED1, CLIP4, CNN3, CNP, COL1A1, COL3A1, COMT, COPZ2, CORO1B, COX7A1, CPEB3, CSF1R, CTDSPL, CTIF, CTSA, CTSB, CTSH, CYLC1, CYLC2, CYP11A1, DAG1, DAZAP2, DCAF17, DCDC2C, DCN, DCT, DDI1, DDX56, DECR1, DGKH, DHCR24, DHRS3, DLD, DLST, DMPK, DMTN, DNAJA4, DNASE1L1, DOCK8, DRC8, EBPL, ECHDC3, ECM1, EDNRA, EFEMP1, EFEMP2, EFHC2, EFNA1, EHD2, EMP3, ENG, EPHX1, FADS2, FAH, FAP, FBLIM1, FBLN2, FBLN5, FBN1, FCGRT, FDXR, FGFR1, FOLR2, FSCB, FZD5, G2E3, G6PD, GADD45G, GIMAP6, GLMP, GRK3, GRK5, GRN, GSDMD, GSTP1, HAL, HCRTR2, HMGCS1, HSDL2, HSPB8, HSPD1, IDH3G, IFI30, IGFBP4, IGFBP6, IGSF10, IGSF8, IRAG1, IRS1, ISLR, ITGAV, ITGB4, ITM2C, KAT2B, KIF21A, KIRREL1, KLF3, KLHL31, KRT19, KYAT3, LAMB2, LAMC3, LAMTOR1, LAPTM4B, LDHD, LDLR, LDLRAP1, LEPROT, LGALS3, LIPA, LITAF, LRIF1, LRP10, LTBP3, MBNL1, MCCC2, MCOLN1, MIMS2, MMAB, MS4A5, MSRB1, MYL9, NCOA4, NDRG4, NEU1, NID2, NME8, NNT, NOXRED1, NPC1, OAF, ODAD4, OGA, OLFML2A, PANK1, PAPPA, PCBD1, PDCL2, PGAM1, PGD, PI16, PIK3AP1, PLCB1, PLCZ1, PLD1, PNPO, PPARG, PRDX2, PRDX3, PRKCQ, PRXL2A, PTER, PTPRS, RABEP2, RAPGEF2, RBPMS, REP15, RFLNB, RGP1, RHBDD2, RIDA, RNF128, RNF13, ROPN1L, SAA4, SELENBP1, SERAC1, SERPING1, SERTAD1, SFXN1, SH3GL3, SHROOM1, SLC15A3, SLC1A5, SLC38A10, SLC41A1, SLC44A2, SLC44A4, SLC60A2, SMAD9, SMIM19, SPATA19, STAT3, STAT4, STEAP3, STK17A, STPG4, TAGLN2, TAPBP, TBC1D4, TEX36, TFE3, TFRC, TGFBI, TGM2, THSD7A, TIMP3, TKT, TMCO5A, TMEM100, TMEM176B, TMEM205, TMEM43, TMEM47, TMEM98, TMSB4Y, TNFAIP3, TPM4, TRAF3IP2, TRIM25, TSC22D3, TSPAN13, TUBB, TXLNA, TYROBP, UBE2J1, UNC45A, USP25, UTP20, VAT1L, VCL, VDAC1, VIM, WLS, XPC, ZBBX, ZEB2
Column: 12917_2017_1279_MOESM2_ESM.xlsx-Ark1-Gene
Caption: boars with high and low sperm DFI [see Additional file 1 and Additional file **2**]  Differentially expressed genes for DFI in Duroc. The results are presented with Ensembl gene id, gene symbol, gene name, fold change and significance level (FDR). (XLSX 34 kb)

Genes (204): A2M, ABCC8, ACAD11, ACADS, ACER2, ACOX2, ACSL5, ACSS2, ACTN4, ADAM33, ADAMTS4, ADAT2, ALAS1, ALDH3A2, ALDH5A1, AMBP, AMIGO2, ANGPTL2, ANKEF1, APOE, APP, ARG2, ARHGEF40, ATG4A, AVEN, BMP1, BPHL, C1R, C1orf141, C4A, C6orf163, CALU, CAT, CBL, CCDC146, CCDC186, CCDC91, CD151, CD82, CD99L2, CDC42EP1, CDIPT, CEBPZ, CNN3, CNP, COL3A1, COMT, COPZ2, CPEB3, CSF1R, CTIF, CTSA, CTSB, CTSH, CYLC1, DAG1, DAZAP2, DCAF17, DCDC2C, DCN, DDI1, DDX56, DECR1, DGKH, DHCR24, DHRS3, DLD, DLST, DMPK, DMTN, DOCK8, DRC8, EBPL, ECHDC3, ECM1, EDNRA, EFEMP1, EFEMP2, EFHC2, EFNA1, EHD2, ENG, EPHX1, FADS2, FAH, FAP, FBLN2, FBLN5, FBN1, FCGRT, FDXR, FGFR1, FOLR2, FSCB, FZD5, G2E3, GAPDH, GIMAP6, GRK5, GSDMD, HCRTR2, HMGCS1, HSDL2, HSPB8, HSPD1, IGSF8, IRS1, ITGAV, ITGB4, ITM2C, KAT2B, KIF21A, KIRREL1, KLF3, KRT19, LAMB2, LAMC3, LAMTOR1, LAPTM4B, LDLR, LIPA, LITAF, LRIF1, LRP10, LTBP3, MCCC2, MCOLN1, MMAB, MYL9, NCOA4, NDRG4, NEU1, NID2, NME8, NPC1, ODAD4, OGA, OLFML2A, PANK1, PAPPA, PCBD1, PGD, PI16, PIK3AP1, PLCB1, PLCZ1, PRXL2A, PTPRS, RABEP2, RAPGEF2, RBPMS, RFLNB, RGP1, RNF128, ROPN1L, SAA4, SELENBP1, SERAC1, SERPING1, SFXN1, SH3GL3, SHROOM1, SLC15A3, SLC1A5, SLC38A10, SLC44A2, SLC44A4, SMAD9, SMIM19, STAT3, STAT4, STEAP3, STK17A, TAGLN2, TAPBP, TBC1D4, TEX36, TFRC, TGFBI, TGM2, TKT, TMEM176B, TMEM43, TMEM98, TMSB4Y, TNFAIP3, TRAF3IP2, TRIM25, TSC22D3, TUBB, TXLNA, TYROBP, UBE2J1, UNC45A, USP25, UTP20, VAT1L, VCL, VDAC1, VIM, WLS, XPC, ZBBX, ZEB2
Column: 12917_2017_1279_MOESM4_ESM.xlsx-Ark1-Gene
Caption: which 91 and 88% had an existing dbSNP entry [see Additional files 3 and **4**]  High quality SNPs occurring in differentially expressed genes in Duroc. The SNPs are presented with Ensembl gene id, gene name, significance level (FDR) of differentially expressed gene, chromosome (SSC), position, reference allele and alternate allele, as well as effect, impact according to SnpEff and dbSNP ID. (XLSX 117 kb)

Genes (238): ABLIM1, ABR, ACER2, ACTA1, ACTA2, ACTN4, ADAMTS9, ADGRF5, AEBP1, AGTR1, AKR1A1, AMOTL1, ANXA6, AOC3, APP, ARAF, ARHGDIB, ARRDC2, ARSL, ARX, AS3MT, ATG4A, B2M, B3GNT3, BACE2, BGN, BIN1, BMP1, C1R, C4A, C7, CA4, CALCRL, CALD1, CAPN1, CARMIL3, CAT, CAV1, CCDC8, CD53, CD63, CD93, CDC42EP1, CEL, CFD, CHCHD2, CITED1, CLDN5, CLEC3B, CLIC5, COL14A1, COL1A2, COL3A1, COL4A1, COL4A2, COPZ2, COQ8A, CPED1, CRYAB, CSF1R, CTDSPL, CTSA, CTSB, CTSC, CTSH, CTSL, CTSS, CXCL12, CYBB, CYP11A1, DHDH, DNASE1L1, DYSF, EBP, ECHDC3, EDNRA, EFEMP2, EHD2, ELOVL5, EML3, ENDOD1, ENPP2, EPHX1, ETS2, EVI2B, FAH, FAM171A1, FBP1, FCGR2B, FCGRT, FDXR, FES, FGD1, FGFR1, FMOD, FRZB, FXYD5, FZD3, FZD4, GASK1B, GGTA1, GJA4, GLA, GLMP, GM2A, GPD1L, GPI, GPX3, GRB14, GRK5, GSDMD, GYS1, H1-3, HID1, HLA-DMA, HMOX1, ICAM1, IFNGR1, IGFBP5, IL1R1, INSL3, IRF1, ITGA5, ITM2A, ITM2C, JAG1, KDR, KIF1C, L1CAM, LAMB2, LAMC3, LCP1, LIPA, LIX1L, LMO2, LMO4, LRG1, LRRC32, LRRK2, LTBP1, MAL2, MAOB, MEIG1, MMP19, MMP2, MMRN1, MSN, MX1, MYO1E, NAAA, NDRG2, NEU1, NFKBIA, NHERF2, NIN, NPR1, NUMBL, NXPH2, OGDH, PCDH12, PDGFRB, PEAR1, PGAM1, PGRMC1, PHLDA3, PHYH, PIK3IP1, PLA2G4A, PLCB1, PLPP3, PLSCR4, PLXND1, PM20D2, PPP1R1B, PPP3R2, PRDX2, PRXL2A, PSAP, PTPRB, PTPRK, R3HDM4, RAB27A, RAMP2, RAPGEF3, RASGRP3, RCN3, RDH12, RHBDF2, RIPK3, RPS4X, RUSC1, S100A14, S100A16, S1PR1, SCARA5, SCARB1, SCARB2, SERPINB9, SERPING1, SERTAD1, SFRP1, SLC1A3, SLC1A5, SLC41A1, SLC44A2, SLC44A4, SLIT2, SP140, SPHK1, SRD5A1, SRPX, SSPN, STAT1, STEAP4, SULT1C3, SULT1C4, SULT2A1, SWAP70, TANC1, TBX2, TEAD3, TEK, TIMP1, TM4SF1, TMEM176B, TNFAIP3, TNFRSF12A, TNFSF10, TNIP1, TPM4, TRIM21, TST, TXNIP, UGDH, UQCRC1, VCAM1, VIM, VSTM4
Column: 12917_2017_1279_MOESM1_ESM.xlsx-Ark1-Gene
Caption: in testis tissue from boars with high and low sperm DFI [see Additional file **1**]  Differentially expressed genes for DFI in Landrace. The results are presented with Ensembl gene id, gene symbol, gene name, fold change and significance level (FDR). (XLSX 31 kb)

Genes (169): ABLIM1, ABR, ACTA1, ACTA2, ACTN4, ADAMTS9, ADGRF5, AEBP1, AGTR1, AKR1A1, AMOTL1, ANXA6, APP, ARHGDIB, ARSL, ARX, ATG4A, B3GNT3, BGN, BIN1, BMP1, C1R, C4A, C7, CALD1, CAPN1, CARMIL3, CAT, CAV1, CD93, CDC42EP1, CEL, CHCHD2, CLDN5, CLEC3B, CLIC5, COL14A1, COL1A2, COL3A1, COL4A1, COL4A2, COPZ2, COQ8A, CPED1, CRYAB, CSF1R, CTDSPL, CTSB, CTSH, CTSL, CTSS, CXCL12, CYBB, DNASE1L1, DYSF, ECHDC3, EDNRA, EFEMP2, EHD2, EML3, ENDOD1, ENPP2, EPHX1, ETS2, FAH, FAM171A1, FBP1, FCGRT, FDXR, FES, FGFR1, FMOD, FXYD5, FZD3, GJA4, GLMP, GM2A, GPD1L, GRK5, GSDMD, GYS1, H1-3, HID1, HLA-DMA, HMOX1, IGFBP5, IL1R1, ITGA5, ITM2C, JAG1, KDR, KIF1C, L1CAM, LAMB2, LAMC3, LCP1, LIPA, LIX1L, LRRC32, LRRK2, LTBP1, MAL2, MAOB, MEIG1, MMP19, MMP2, MMRN1, MX1, MYO1E, NAAA, NDRG2, NEU1, NFKBIA, NIN, NPR1, NUMBL, OGDH, PCDH12, PDGFRB, PEAR1, PGRMC1, PHYH, PIK3IP1, PLA2G4A, PLSCR4, PLXND1, PM20D2, PPP1R1B, PRXL2A, PSAP, PTPRB, PTPRK, RAMP2, RAPGEF3, RASGRP3, RCN3, RDH12, RHBDF2, RIPK3, RUSC1, S100A14, S100A16, SCARA5, SCARB1, SCARB2, SERPING1, SFRP1, SLC1A5, SLC41A1, SLC44A2, SLC44A4, SP140, SPHK1, SRD5A1, STEAP4, SULT1C3, SULT2A1, SWAP70, TANC1, TBX2, TEAD3, TM4SF1, TMEM176B, TNFSF10, TNIP1, TRIM21, UGDH, VIM, VSTM4
Column: 12917_2017_1279_MOESM3_ESM.xlsx-Ark1-Gene
Caption: out of which 91 and 88% had an existing dbSNP entry [see Additional files **3**]  High quality SNPs occurring in differentially expressed genes in Landrace. The SNPs are presented with Ensembl gene id, gene name, FDR value of differentially expressed gene, chromosome (SSC), position, reference allele and alternate allele, as well as effect, impact according to SnpEff and dbSNP ID. (XLSX 100 kb)

Genes (13): ALAS1, AVEN, BMP1, CBLC, DGKH, GIMAP6, KIF21A, LRP10, ODAD4, PANK1, RAMP2, USP25, ZBBX
Column: 12917_2017_1279_MOESM7_ESM.docx-0-Gene
Caption: Variant detection identified 1501 and 1**7**  Putative high impact SNPs in differentially expressed genes. Putative high impact SNPs in differentially expressed genes presented with breed, gene name, position, FDR and log fold change. Validation by KASP SNP Genotyping System (N.A. is for SNPs not tested). (DOCX 12 kb)

Genes (55): ACER2, ACTN4, APP, ATG4A, BGN, BMP1, C1R, C4A, CA4, CAT, CDC42EP1, CFD, CITED1, COL3A1, COPZ2, CPED1, CSF1R, CTDSPL, CTSA, CTSB, CTSH, CYP11A1, DNASE1L1, ECHDC3, EDNRA, EFEMP2, EHD2, EPHX1, FAH, FCGRT, FDXR, FGFR1, GLMP, GRK5, GSDMD, ITM2C, LAMB2, LAMC3, LIPA, MAOB, NEU1, PGAM1, PLCB1, PRDX2, PRXL2A, SERPING1, SERTAD1, SLC1A5, SLC41A1, SLC44A2, SLC44A4, TMEM176B, TNFAIP3, TPM4, VIM
Column: 12917_2017_Article_1279.nxml--Gene_symbol
Caption: boars with high and low sperm DFI [see Additional file 1 and Additional file **2**]  Differentially expressed genes common for the two breeds Landrace and DurocACER2ACTN4APPATG4ABGNBMP1SERPING1GLMPC1RC4ACA4CATCDC42EP1CITED1ENSSSCG00000001711COL3A1COPZ2CPED1CSF1RCTDSPLCTSACTSBCTSHCYP11A1ENSSSCG00000028912CFDDNASE1L1ECHDC3ENSSSCG00000024587ENSSSCG00000028244EDNRAEFEMP2EHD2ENSSSCG00000011239ENSSSCG00000021406ENSSSCG00000025934ENSSSCG00000029074EPHX1FAHFAM213AFCGRTFDXRFGFR1ENSSSCG00000022236ENSSSCG00000002797GRK5GSDMDENSSSCG00000000620ITM2CENSSSCG00000004207LAMB2LAMC3LIPAENSSSCG00000023235MAOBNEU1ENSSSCG00000022516PGAM1PLCB1PRDX2ENSSSCG00000016522SERTAD1ENSSSCG00000011357SLC1A5SLC41A1SLC44A2SLC44A4TMEM176BTNFAIP3TPM4VIM

Paper: PMC5706377
